Paper: PMC9395500
Gene lists read by software from the paper's tables and supplementary files (Rummagene). Names were converted to human gene symbols, whatever the organism studied; row order is not kept.

Column: 12035_2022_Article_2945.nxml--Genes
Caption: cultures. And the value of threshold cycle (Ct) was acquired by Sequence Detection Software V**1**  PCR primer sequences of genes involved in cholesterol metabolismSQLEReverseHMGCRSREBP2ACATDHCR7DHCR24
Genes (5): HMGCR, SREBF2, DHCR7, DHCR24, SQLE
